Gene lists read by software from the paper's tables and supplementary files (Rummagene). Names were converted to human gene symbols, whatever the organism studied; row order is not kept.

Genes (8): CD44 GAPDH INHBA MMP1 MMP3 SERPINE1 SPP1 YAP1
Column: main.nxml-Table_1-GENE

Paper: PMC12825496
